Source: Rummagene, which extracts columns of genes from supplementary tables. Genes are given as human symbols even where the study used another organism, and not in the table's order.

Genes (39): AMY2A, ANO8, CAP1, CARF, CEBPE, COLGALT1, CR1L, CXCL8, CZIB, DENND4B, DLX1, DLX5, DUSP12, GPC6, IARS2, INTS11, KDM3B, KRTAP3-3, LRAT, LVRN, MIOS, MLN, MSANTD3, MTF2, NXPE1, NXPE2, OR13C2, OR1L1, PDZD2, RAB15, RAD1, SLC38A11, SMYD4, SPMIP5, TCF15, TNIP3, TSLP, VCX3B, ZMYND8
Column: biol-2022-0622-sm3.pdf-417-LETMD1
Caption: Supplementary Table 2

Genes (33): BNIP5, CAPN8, CLDN7, CXCL6, EHD2, FBXW2, GAN, GBE1, GDI2, GET1, GPX5, HPS3, IBTK, LGR4, LRRC37B, METTL21C, MMP12, MMP23B, MTG1, OCM, ONECUT2, OR2F1, PAICS, QRFP, ROPN1, SLC1A2, SLC39A13, SRSF3, TADA2B, TMEM220, TTC27, ZDHHC24, ZP3
Column: biol-2022-0622-sm3.pdf-418-OR51Q1
Caption: Supplementary Table 2

Genes (31): ABCC10, ASAH2B, ATRIP, C5AR2, COA8, CREBL2, EGFL6, ELL3, FNDC9, GRP, HEBP1, HSD17B10, INVS, IRF1, KLHDC7B, KRT25, LAMA3, LCN9, LRRK1, MAP3K15, MAP3K7CL, MOXD1, MRPS18C, OR10A4, OR2H2, PLPP5, PSMC3, R3HDM2, SMIM43, UPK2, UQCRFS1
Column: biol-2022-0622-sm3.pdf-419-MIR132
Caption: Supplementary Table 2

Genes (33): ANO10, BMP3, C6orf58, CC2D1B, CD226, COL21A1, COQ8B, DTL, ERICH4, FCHO2, GSX2, HBS1L, HNRNPA1, IKZF4, MMP8, MND1, NSA2, PIF1, PPP1R3C, RCOR1, RNF135, RPTOR, S100G, SEC23B, SELENBP1, SNX32, SPOUT1, TMEM256, UBQLN3, UCP3, VPS4A, VSX1, ZMYM3
Column: biol-2022-0622-sm3.pdf-420-VEZT
Caption: Supplementary Table 2

Genes (36): ACOX1, APOBR, CAPN12, CEACAM1, CLDN15, DNAJB1, EEF2, ELOVL1, ENDOV, ETV5, GLRX, HEATR5A, HMGA1, HNRNPU, IL9, KCNH4, KRT8, LONP1, MCF2L2, MSRB1, MUC22, OPRK1, PARP16, PCOLCE2, POU3F2, POU5F1B, PRSS22, RAB5IF, SOX1, STOX1, SUPT5H, TBC1D10B, TIPE1, TRIM14, ZNF658, ZNF727
Column: biol-2022-0622-sm3.pdf-421-LINC00446
Caption: Supplementary Table 2

Genes (36): APBA2, ATN1, BICD1, CCDC102A, CHRNA7, CIMAP1A, COMT, CRYBB1, EIF4EBP3, FBXL3, FBXO34, FOXC1, GALK2, KIAA1143, KRTAP5-11, LCNL1, LIPJ, LYG1, MANSC4, MISO1, MMAB, MTERF2, OR56A1, PGLYRP1, PLAGL2, PPP5C, RPN2, SF1, SOAT1, SPAG7, SPON2, SPTBN2, TLCD3A, U2AF1, UPK1B, ZIC2
Column: biol-2022-0622-sm3.pdf-422-AHI1
Caption: Supplementary Table 2

Genes (34): ANKRD46, AOC3, ARHGAP19, B4GALT1, BTLA, CCNY, CHEK2, ERLN, FAAP20, FANCB, FGF3, GRAP2, GRM2, HDAC11, HEMK1, IL31, KCNK6, MRPS7, OAS2, OR1L3, OSBPL2, POT1, PPP1R18, PRR30, PXMP2, RNASE13, SH2B3, SLC10A2, SLC25A16, TRIM47, TRIM56, TRPV4, ZC3H10, ZNF449
Column: biol-2022-0622-sm3.pdf-423-ANP32D
Caption: Supplementary Table 2

Genes (36): ABHD6, CACNB2, CCDC106, CCPG1, CEP43, CHRNA4, CLIP2, DKC1, GOLM1, GPHA2, ITGB1, KCNA2, KCNJ18, LARP4B, LY6H, LYRM7, MAPK3, MUC16, NAPEPLD, NEK1, OR6F1, PATL2, PNPLA8, POLR2E, PPIP5K1, RABAC1, REP15, RLN2, SMARCA4, SOX6, TBC1D14, TBC1D28, TINF2, TMEM8B, TULP1, WNT8B
Column: biol-2022-0622-sm3.pdf-424-RNF114
Caption: Supplementary Table 2

Genes (30): AKNAD1, ARHGAP8, ASAP1, AZU1, C16orf90, C22orf23, CERS1, CFAP276, DACH1, DNASE2B, H2AC14, HSPA14, IK, IRX1, LATS2, MCM2, MOGS, MSH5, NT5DC1, PAFAH2, PLIN4, PPM1H, REXO2, SERPINA6, SH3RF3, SHBG, SLC17A8, SLC9A3, TTC4, ZNF326
Column: biol-2022-0622-sm3.pdf-425-SLC35F2
Caption: Supplementary Table 2

Genes (36): ABHD12B, AGPAT3, ANTXR1, BCAR1, CCDC190, DDX24, DENND1C, EDC4, FAM184A, GPR39, HAUS6, IL18BP, ITPRID1, JMJD7, NEK2, OR51V1, PCDHB15, PINK1, PPAT, PRDX6, PRKACA, PSME4, PTCRA, PTPA, RALYL, SAMD7, SDHB, SMCO1, SUCNR1, THAP9, ZNF146, ZNF157, ZNF397, ZNF671, ZNF780A, ZNF862
Column: biol-2022-0622-sm3.pdf-426-SPACA3
Caption: Supplementary Table 2

Genes (27): AICDA, C1QL2, CCDC197, CD24, CELSR2, DCTPP1, DYNC2LI1, FGF21, FUCA2, GNGT2, GP9, LRP2BP, MAP3K20, MYG1, NFX1, NR1I2, OSBPL10, PHF8, PMPCA, PNMA3, RHD, SCAF11, SLC10A6, SLC12A4, SLC24A2, ST7L, UNCX
Column: biol-2022-0622-sm3.pdf-427-CD3EAP
Caption: Supplementary Table 2

Genes (35): ACAT1, BCL9, C4orf36, CBFB, DPPA4, EIF3L, GAL3ST2, GPI, GPR52, KRT15, LAIR2, LCE5A, MAN1C1, MKRN1, NDUFS7, NLRP4, OTUD7A, PARK7, PEX5, PNOC, RMDN3, SCG5, SUB1, TACC2, TAF11, TMPO, TNC, TRAPPC3L, TSSK1B, VMAC, WDR77, ZDHHC8, ZNF485, ZNF638, ZNG1F
Column: biol-2022-0622-sm3.pdf-428-IL11
Caption: Supplementary Table 2

Genes (30): ADAM15, AHSP, ATP6V1H, CCNB2, CEP68, DGCR8, DHODH, DNAJB4, DPEP1, GCGR, GCNT4, GFRA4, HAO1, HOXA1, MILR1, OASL, OR2B11, PFKP, PROKR1, RABL3, REV3L, RPE65, RRH, SLC15A2, STARD4, TPO, UCP2, WNT10B, ZAR1, ZNF322
Column: biol-2022-0622-sm3.pdf-429-APOM
Caption: Supplementary Table 2

Genes (33): BHMT, CCDC59, CILK1, CLGN, COL4A6, CPA5, CPA6, DCD, EIF3D, FIBIN, GPRC5B, H4C11, INIP, KBTBD3, KRTAP16-1, LIN28B, MCM10, NDUFAF6, OR5B12, P3H2, PLCXD2, PLCZ1, PLXDC1, RIPPLY1, RTP1, STMP1, TAS1R1, TPD52L2, TRIM28, UBE2NL, VAV1, VPS13C, VPS18
Column: biol-2022-0622-sm3.pdf-430-ARHGEF37
Caption: Supplementary Table 2

Genes (36): ABLIM1, AGXT2, B3GALT2, BAIAP3, CCDC32, CNKSR3, CSTF2, DCAF8L1, DGKQ, E2F2, EPHB6, FADS1, FAM229B, FHL1, GCN1, HDAC3, KIF18A, KIF9, LILRA6, MAF1, MTAP, NWD1, PM20D2, RALB, RECQL, SLCO3A1, SLCO4C1, SLX9, STARD6, SUGCT, TBC1D30, TFAP2D, TINAG, TMEM225, TOPAZ1, ZC3H18
Column: biol-2022-0622-sm3.pdf-431-EYA3
Caption: Supplementary Table 2

Genes (38): ACAD9, AMHR2, BBC3, BCL6B, C4orf46, CCDC77, CCR1, CFAP74, CHRM3, CLDN9, DNM1, GARRE1, GAS2L2, GTF3C6, HESX1, HTR3B, MAFA, MCM3, NUDT4, OR5C1, PSG11, RAB3D, RASSF2, RD3L, RHOH, ROPN1B, SPMIP2, ST13, SYDE1, TAF4, TAF9, TKFC, TMEM145, TNFRSF6B, TRIM63, VEGFC, ZNF735, ZRANB3
Column: biol-2022-0622-sm3.pdf-432-IGFBP4
Caption: Supplementary Table 2

Genes (35): ABT1, ADAMTS6, ANKMY2, ARID3C, ARMC9, ASB12, CALCB, CAPN15, CASP5, CASZ1, CENPW, CHD1, CNTD1, DR1, EIF2S2, ERICH6B, ERLEC1, GUSB, ITGB5, ITM2A, JDP2, MAPK15, NGFR, ORMDL2, PHYHIPL, PXYLP1, RAB29, RARS2, RMP64, SLC35F5, SLC36A1, SPAG6, TOM1L1, TRPM1, UPK3A
Column: biol-2022-0622-sm3.pdf-433-IRS1
Caption: Supplementary Table 2

Genes (39): ABI2, AKAP8, ANO9, BEX3, CA7, CCL17, CDV3, COL18A1, CRHBP, CTAGE1, DMPK, DMRTA1, ELMOD3, FAM217B, FAM90A1, GALNT5, KSR2, MET, MRPL28, MTLN, PHF1, PLXNB2, PRAME, PRDX1, RAPGEF5, RAPSN, RIIAD1, RNF216, SLC35D3, TFF3, TMEM67, TRAPPC11, TSR2, UBD, UBL3, UNC45B, ZDHHC20, ZNF503, ZNF586
Column: biol-2022-0622-sm3.pdf-434-BCYRN1
Caption: Supplementary Table 2

Genes (38): AANAT, AKR1B1, CDK13, DDX3Y, EPO, EPPIN, FUT8, GNRHR, HDAC5, IFITM5, KDF1, KLF1, NANS, PAX8, PCDH18, PCGF3, PDZD4, PLEC, PPDPFL, PYCR3, RFT1, RHOF, ROCK1, RSRC2, SCN7A, SESN2, SLC20A2, SLC7A5, TARS2, TEX26, TMEM186, TMEM201, TPPP3, TTC28, XK, ZFTA, ZKSCAN5, ZNF133
Column: biol-2022-0622-sm3.pdf-435-LOC10050
Caption: Supplementary Table 2

Genes (36): ABHD12, ACAP3, ACTN4, AGPAT2, B3GAT3, BRF2, CBARP, CELA1, CYB5R4, CYP7A1, DCTD, DKK4, DOP1B, DSG1, FOXH1, GCM1, GDF9, HTR6, IFNL2, KCNG3, KLK6, PARG, PAX2, PHF23, PTGR3, RNF138, SACK1F, SLC35F1, SPEM2, TCEAL3, TPI1, USP14, VLDLR, WNK2, XAF1, ZBTB42
Column: biol-2022-0622-sm3.pdf-436-MPP5
Caption: Supplementary Table 2

Genes (34): ANKH, ANKRD30B, ATP13A2, AVIL, B4GALT7, BCL2L2, BLOC1S5, BSDC1, CD96, CHML, CIMIP2B, CLUH, DDR1, EMID1, EPN1, FBN3, GAB4, GRHL2, IQCK, MRPL15, OCIAD1, OR3A3, PIP5K1B, PLA2G7, PTGS1, SLC66A1, STT3B, TOPBP1, TTC19, TTC9B, UBA5, XKR9, ZNF606, ZSCAN5B
Column: biol-2022-0622-sm3.pdf-437-C7orf57
Caption: Supplementary Table 2

Genes (34): ADAMTS3, ARHGAP42, BCL2L15, BOD1L1, BPIFA1, BRAP, C4BPB, CIAO3, COXFA4L3, DENND1A, FAM111B, FNDC7, GALM, GJA5, GZMA, IFT172, LSM4, MBD2, MYL4, NUP35, POLR1H, PRB1, SENP3, SLC17A1, TK1, USP34, YIPF2, ZDHHC11, ZFPM1, ZMYM1, ZNF462, ZNF474, ZNF536, ZNF630
Column: biol-2022-0622-sm3.pdf-438-MIR2681
Caption: Supplementary Table 2

Genes (42): ADCYAP1, ANAPC10, ANK2, ANXA7, AP3S2, ARHGAP9, ATP2A1, C9orf72, CCAR1, CDAN1, CHTF8, CLEC3B, CNRIP1, CYP24A1, DEK, ELP6, FBXL5, FITM2, GBF1, H3C12, JTB, KRTAP5-7, LGALS3BP, LIPN, MNT, MTCH1, MYDGF, MYO19, MYO9A, PHF5A, PHLPP1, RAC3, RALGPS2, RNF40, SDF2L1, SLC13A1, SLC4A1AP, SSU72, STOML2, TAS2R9, TMEM11, XYLT2
Column: biol-2022-0622-sm3.pdf-439-RAB10
Caption: Supplementary Table 2

Genes (34): ANKRD22, ANXA2R, BTBD2, CLDN24, CLEC18B, CTBS, DENND4C, DESI1, EIF3M, EVI5, FNDC11, GLG1, GLRX5, LILRB1, LPP, MBIP, MLH1, MYH4, OR51I1, PCDH10, PLEKHA1, RNASE7, RNF113B, RSPH6A, SLF2, TMC5, TMEM41B, TMEM74B, TPP2, TPTE, TSPAN33, TUBD1, VKORC1, ZNF662
Column: biol-2022-0622-sm3.pdf-440-ALS2CL
Caption: Supplementary Table 2

Genes (38): ACOX3, ARHGEF5, ATP9A, CALR, CD300LF, CDX1, CYP4A11, DIS3, EVL, FAM53B, FCGR1A, GABRR2, HES4, HNRNPD, IQGAP1, IRF2BP2, LRIT2, MOCS3, MTERF4, MYBPC1, NFKBIB, NIBAN3, NKIRAS2, NUDT17, OR13C9, PROC, PUS3, RPS6KA4, SECISBP2L, SELENOP, SLC2A10, SYN3, TAS2R8, TMCO1, TMEM196, TTLL1, ZMAT3, ZNF37A
Column: biol-2022-0622-sm3.pdf-441-DDX52
Caption: Supplementary Table 2

Genes (37): ACO2, AVL9, BTG4, C11orf91, C6orf163, CAD, CCDC107, CCNB1, CEP55, COL19A1, GFM2, HDHD2, MAP2K3, MICAL2, MRPS34, MTUS1, MYOC, NLGN4Y, NMUR1, PI4K2A, PLPP2, PPIF, PSMD6, PTGIR, RUVBL1, SIX4, SLC23A1, SLC26A4, TAFA3, TMED5, TMED6, TSLIG2, UBE2O, VCL, ZNF549, ZNF584, ZNF71
Column: biol-2022-0622-sm3.pdf-442-C18orf8
Caption: Supplementary Table 2

Genes (39): ANGPT4, ANKRD30B, AP2A2, C1orf21, CACNA1B, CIMAP3, CIROZ, DBP, DCAF12L2, DCBLD1, DGKB, EEF1AKMT1, EXT2, FGF23, GINM1, GNG3, IGF2BP2, KDM5A, KLF14, LRRC18, LY6G6D, NAALADL1, NUP85, ODAD1, PDCL2, PEX1, R3HDML, RAD54L2, S100A3, SASH1, SLC22A16, SPATA32, STN1, TAFA4, TAOK2, TFAP2C, WDR74, XXYLT1, ZNF705A
Column: biol-2022-0622-sm3.pdf-443-CEACAM6
Caption: Supplementary Table 2

Genes (29): ATP5MGL, BCAP31, BHLHA9, C1orf74, CNMD, CUL9, DDX5, DGCR2, FOLR3, HIRIP3, KHDC1, MAD1L1, MAJIN, METTL17, MTA3, NCAPH, NCR3, NMNAT1, OR52E4, PRG4, PRPSAP2, PSIP1, RFX6, SLC9A4, SPMIP9, STBD1, TBC1D1, TNS4, TOM1
Column: biol-2022-0622-sm3.pdf-444-TRIM42
Caption: Supplementary Table 2

Genes (36): ADAMTS2, BANK1, BTNL3, CALCR, CKLF, CLRN3, CPEB1, CTAGE6, DEDD, DKK2, EFCAB7, FKBP6, GABRA4, GDF6, KIF2B, LDHA, LRCH4, MED14, MSANTD1, NPEPPS, NUP107, ODF4, OTOR, PCSK2, PDRG1, PF4, RAB19, RPS6KA2, SACK1B, SACK1C, SDR42E1, TGM2, TIMM10B, TMEM40, UBXN10, WDR90
Column: biol-2022-0622-sm3.pdf-445-MIR5087
Caption: Supplementary Table 2

Genes (35): ATG9A, BTC, CATSPERB, CCL20, CSH2, CT45A5, CYP7B1, DDX10, DNAJA3, DRD3, EI24, FAM135B, HS3ST3B1, HTR1A, IL23R, ITIH6, KLHL40, LBR, LEFTY2, LY6D, NRBF2, OR52N1, PLA2G4F, PROKR2, REL, SELENON, SLC22A10, SPATA7, ST8SIA1, TANGO2, TIMMDC1, TMEM202, UBE2B, ULBP3, ZKSCAN1
Column: biol-2022-0622-sm3.pdf-446-KCNE1
Caption: Supplementary Table 2

Genes (33): APC2, BEX4, CLHC1, DMP1, DUXA, EGFL8, ERN1, ETV7, FAN1, H2AX, INTS3, KLRK1, MGAT4B, NIBAN2, NRSN2, OR2A12, OR2T8, OR6T1, PDE1B, PPP1CA, PSG9, RABGAP1, RNF223, SDHA, SESN3, SHLD2, SLC22A25, SNAPC3, TMTC2, TRIM22, WDR5B, ZFY, ZNF705D
Column: biol-2022-0622-sm3.pdf-447-MIR3134
Caption: Supplementary Table 2

Genes (42): ABHD18, ADRB3, ALPK2, APOBEC3B, BRS3, CASS4, CDKL4, CTAGE4, EDDM3A, FAM81B, FBXO16, GPR161, GPRC6A, H2BW1, HMGCS2, HOXB6, HRC, IFNA16, IL17F, KCNE5, LAD1, LCE1E, LRBA, LYPD8, MTX1, OBP2B, OR9Q1, OTX2, PAX9, RGS13, SAMM50, TAAR8, TNNI3, TPR, TRAF3IP3, TSPAN8, TTLL13, UBB, VDR, VWC2L, ZCCHC13, ZPBP2
Column: biol-2022-0622-sm3.pdf-448-BSX
Caption: Supplementary Table 2

Genes (27): CAPNS2, CLNK, CNOT4, CRISP2, CTAGE15, DDX53, DPYSL2, FEZF1, GDF2, GNAO1, IQCF3, LCLAT1, MAGOH, MMP3, NLN, OR1E1, PKD2, PRRC2C, PTGR2, SLC35E2B, SPANXC, STYX, TEKTL1, TKTL1, UNC79, WDR20, ZNF609
Column: biol-2022-0622-sm3.pdf-449-FCRL6
Caption: Supplementary Table 2

Genes (40): ABLIM3, ANGEL1, BANP, BTD, C2orf42, CCDC17, CDH26, CFAP298, CFAP299, GMIP, GUCD1, KIFC3, KRTAP19-8, MAP1LC3C, MSANTD2, NDUFV3, NTS, NUP93, OR3A2, PDXK, PITRM1, PKDCC, POLR1E, PPIC, PPME1, PRDM13, PRKAG3, PRSS35, PTK2, RAB4A, RPP14, RRAS2, SOSTDC1, SYPL2, TMEM95, TMT1B, TTI2, USP4, VSIG2, ZNF266
Column: biol-2022-0622-sm3.pdf-450-SIRPG
Caption: Supplementary Table 2

Genes (33): ANKRD1, ASPG, C1orf210, CYP4F8, DCN, EPHX4, EXOSC5, GOT1L1, GPR142, HOXA7, MBL2, MYOD1, NELFB, NOL10, NPFFR2, NVL, OR10V1, OR11H6, PEX16, PHLDB2, SEC23IP, SH3PXD2B, SLFN13, ST8SIA5, SUCO, TC2N, TECTB, TMCO2, TNPO3, TTC29, ZBTB20, ZMIZ2, ZNF683
Column: biol-2022-0622-sm3.pdf-451-IL2RG
Caption: Supplementary Table 2

Genes (26): BTBD18, C17orf75, CCDC166, CCL19, CPED1, CT55, CYP2C9, EIF1AY, FGR, GATB, GEMIN7, GLUD2, H1-2, IFRD1, KCNB2, KCNS3, KLK3, KRT81, LTBP2, NMBR, OR7C1, PGK1, RNF25, SCFD1, SLC17A3, SYNPO2L
Column: biol-2022-0622-sm3.pdf-452-USP26
Caption: Supplementary Table 2

Genes (31): ACSBG2, ARHGAP17, ATP13A1, CCDC3, CCNQ, CPA3, DGAT1, FAM174A, GAS6, GATA4, HOXD1, ISX, KLHL21, LAMC3, LAMTOR2, NCAPG2, OR4C45, OXGR1, PCDHA2, PHF6, PIWIL3, RAB11FIP3, RNF224, SLC30A6, SPTBN1, TM4SF1, TMEM139, TNPO2, TRAPPC3, TRAT1, ZNF558
Column: biol-2022-0622-sm3.pdf-453-DEFB132
Caption: Supplementary Table 2

Genes (34): ADIRF, ART1, CEMIP2, CHEK1, DCAF11, DZIP1, DZIP1L, ESPNL, GPBAR1, KCTD13, MSH6, NFE2L2, NHERF4, NKPD1, NMRK2, NR5A1, OLAH, OR1N2, PADI6, PIMREG, RNF7, SART3, SAXO4, SEMA4G, SLC26A1, SLC4A3, SPINK7, SPSB1, STAG1, TBC1D3B, TMEM47, TMUB1, USP9Y, ZNF232
Column: biol-2022-0622-sm3.pdf-454-LOC55011
Caption: Supplementary Table 2

Genes (35): ABI3BP, ACSS2, ATP4B, BIK, BIN3, CD248, CHRNA10, CRIP1, DKKL1, DNAJC5B, DOLPP1, EFCAB5, ESCO1, FASLG, FCER2, G6PC1, GALE, GJB1, HACD4, HEATR4, IKBKG, ITPRIP, LRTM3, MTMR4, MTSS2, NUCKS1, OGDHL, OR2K2, PAPOLG, PDP2, POGLUT3, RAX, TRAP1, UTY, WNT6
Column: biol-2022-0622-sm3.pdf-455-CCDC167
Caption: Supplementary Table 2

Genes (30): ACAD11, ACTB, APOL5, ARHGEF15, CCDC54, CHD6, DAZL, DMRT2, DMRTB1, DNAJB13, DRC12, FAM110B, ISOC1, ITFG1, LGALS13, MAPK10, MGAM, NEIL3, NRAP, OR13H1, OTX1, PPP2R5C, ROM1, SLC29A1, SMYD3, TMCO5A, TMEM141, TULP2, WDR33, XPNPEP3
Column: biol-2022-0622-sm3.pdf-456-STX17
Caption: Supplementary Table 2

Genes (35): ADAM8, ARID3B, BIN1, BTBD10, C18orf63, CALU, CCDC80, COPS6, DYTN, FAM20A, FAM216A, FGGY, HMBOX1, HSPG2, KLF9, LIPF, NEBL, NIPAL2, NKD1, NOMO2, OTOA, PHACTR4, PHF12, PMEL, RABGGTB, RAP2B, RERE, SINHCAF, SLC18A3, SPEN, TMEM213, TMEM37, TRPC1, TSPEAR, WIPI1
Column: biol-2022-0622-sm3.pdf-457-MIR4767
Caption: Supplementary Table 2

Genes (33): ARID4A, B3GNT3, C11orf65, C8orf58, CBY2, CD48, CLDN16, CLEC18A, DDHD1, ENO4, GRHPR, HTR2C, NCLN, NKX2-4, NPW, NPY5R, OR13C3, OR52E6, PLBD2, PPA1, PRM2, RAVER2, SERPINB9, SLC6A18, SLFN14, SPG11, STAG2, STH, STX8, WNT10A, YPEL5, ZBTB45, ZNF22
Column: biol-2022-0622-sm3.pdf-458-SNRPC
Caption: Supplementary Table 2

Genes (29): ANKRD30A, ARMS2, C11orf86, C9orf43, CDH1, DCAF5, DNAJB9, DYNLT1, GGTA1, HS3ST3A1, KRT86, MC1R, MRPS22, MYB, NCR1, OR2D3, OR52N2, RTF2, SIGLEC11, SMCP, SPEF2, SPMAP2, TAAR5, TFAP2E, TMEM247, TMSB15A, TNRC6C, TSHB, ZNF438
Column: biol-2022-0622-sm3.pdf-459-OVOL2
Caption: Supplementary Table 2

Genes (31): A4GALT, ANGPTL6, BATF, CASTOR2, CEBPZ, CNBD1, CPSF6, CXorf38, CYTL1, DNAJC5G, DNAJC8, DSC3, EFNB3, ENPP7, FOLR1, GOLGA6L1, HOXA13, KIR3DL2, MFHAS1, MROH2B, MT1H, NUTM2F, OR6B3, PPARA, PPIG, PSMB2, SNX31, SPATA24, SULT1C3, TNMD, ZNF844
Column: biol-2022-0622-sm3.pdf-460-LOC44029
Caption: Supplementary Table 2

Genes (31): ADCY9, AFP, B4GALNT4, CABP5, CHSY3, CNR2, CXorf65, CYP19A1, DUSP29, DYNC1LI1, ELOF1, GARIN3, ITK, KCNK17, KRTAP11-1, MICAL3, MYL1, NXPH1, OR13C8, OR1E2, OR1J1, OR51I2, OR5AK2, PPM1M, PPP1R2, PRSS37, RFPL4B, SCGB3A1, TEX12, UBE2R2, ZNF732
Column: biol-2022-0622-sm3.pdf-461-TNS3
Caption: Supplementary Table 2

Genes (30): ANHX, ASAH1, CLCN5, CSF2RB, DEFB108B, DIDO1, ENTPD6, F12, FCRL3, FGF6, HAPSTR1, KCNJ2, KCNQ1, KL, KLHL7, LPA, MALL, MCM3AP, MRPL1, MYORG, OR2AK2, PCDHB1, PEX10, RBP4, SIGLECL1, SPX, TTC5, UTRN, ZNF738, ZSWIM2
Column: biol-2022-0622-sm3.pdf-462-PANX2
Caption: Supplementary Table 2

Genes (31): ADD1, ADNP2, BMP6, C1QL3, CHRNA1, CIBAR1, CRIP3, CYLC2, DRC8, EBNA1BP2, ELF2, FBXO21, GDPD4, H2BW2, IQGAP2, KRTAP10-1, MEMO1, MUCL3, MYO18B, OR1B1, OR2F2, PGK2, POLR1D, POU4F2, PP2D1, RTL8C, SCD, SPIN2A, SPMIP7, TESMIN, ZNF432
Column: biol-2022-0622-sm3.pdf-463-CBFA2T2
Caption: Supplementary Table 2

Genes (28): ABCC8, ANKRD33B, CPEB3, FAM24A, FXYD6, FZD2, GPR162, IGLL5, IL31RA, KLK2, LCE1A, LRPAP1, MLF1, OR52H1, PTPN14, RNF157, SAG, SOX18, SOX8, SPMIP8, SPRYD3, STRA6, SYT16, TERT, TMEM154, TNNT3, WFDC10B, WNT1
Column: biol-2022-0622-sm3.pdf-464-MIR3921
Caption: Supplementary Table 2

Genes (30): ACTR1B, ADGRG4, C16orf95, CAPN3, CAPZA2, CCNC, CEACAM1, CGB2, DCSTAMP, FSCN2, GABRR3, IFNA7, KRT1, LGALS12, MAMDC2, MTA2, MTM1, PAX7, PDPR, PRKCI, RAB36, RBM20, RPL22L1, SH2D3A, SNX4, SYT8, TAS2R3, TIAM1, TMEM71, VPS11
Column: biol-2022-0622-sm3.pdf-465-LOC15869
Caption: Supplementary Table 2

Genes (40): AIFM3, ARMC8, ARSK, ARX, ATP10B, ATP6V1B2, ATP8B3, CA5A, CCDC9, CDK2AP1, CNTNAP3, COPB1, CRB3, DTWD2, GCG, HDC, HLA-DQB2, IL19, KRTAP22-1, LIPM, MAD2L1, NRP1, NSUN2, NUDT14, OR52E2, OR6M1, OTUB1, PCDH11Y, PDE10A, PLEKHG3, POLR2J3, PPBP, RP1L1, RXFP1, SKIC8, SLC31A1, TBCD, TP63, TPSAB1, YJU2B
Column: biol-2022-0622-sm3.pdf-466-MAPK8IP1
Caption: Supplementary Table 2

Genes (31): ACTN2, ARHGAP23, CAPN6, CHODL, CLEC3A, CTRB2, DCUN1D4, DDX28, EMILIN2, FAM227B, H1-5, HOXB2, IL24, KDM5D, MAPRE3, MED23, MOS, OR1G1, OR2T12, P2RY14, PAIP2, POMGNT1, PRELID1, SLC16A10, SLC35G3, TEAD1, TMEM125, TMSB4Y, TYRP1, ZDHHC21, ZSCAN25
Column: biol-2022-0622-sm3.pdf-467-MIR3188
Caption: Supplementary Table 2

Genes (31): AGAP6, ARID4B, C1orf185, CACNA1S, CACNG3, CD38, CHI3L2, CIMAP1D, CLEC2A, CLIP1, CPB1, EIF2B3, ESRP1, FADD, GMNN, INSIG2, JCHAIN, LHX9, LRP8, MAGEA12, OR13F1, PAX4, PDE4C, PLEKHD1, RASA3, RNF113A, RTCB, SLC6A2, TMEM160, TMEM181, ZHX2
Column: biol-2022-0622-sm3.pdf-468-ENO3
Caption: Supplementary Table 2

Genes (30): ARL6IP4, B3GNT6, CABCOCO1, CDC14B, CDCP2, CLCA4, CRABP2, DNAJC9, DVL2, GPX4, GRB10, INTS13, LAMB4, LDLRAD2, MAB21L4, MYO9B, NEURL1B, NPVF, PAN3, PDGFRB, PTGES2, RHEB, SCAF1, SMG6, TAAR6, TBC1D2B, TOR1A, UTP15, VPS33A, ZHX3
Column: biol-2022-0622-sm3.pdf-469-ZC3H7A
Caption: Supplementary Table 2

Genes (40): ABCB5, AQP7, ASCL1, BCAS1, BNC1, BRIX1, C20orf173, CD5, CTBP2, CUL4A, CYB5R3, DEGS1, DOCK7, EMC3, FGF8, FRMD7, GNA12, IFNW1, IPO8, MGARP, MRM3, NFIB, NUDT6, PERM1, POTEE, PROK1, PRUNE2, RBMXL2, RERGL, REXO1, RNF146, SEC24C, SLC39A1, SLFN11, SOD1, SOX4, STYK1, TICAM1, TRIM58, ZBTB17
Column: biol-2022-0622-sm3.pdf-470-LRRC16A
Caption: Supplementary Table 2

Genes (33): ALOXE3, AQP10, ARMC5, ATG4C, COQ8A, DNAJC13, DOHH, ENPP3, FAM47C, FER1L6, FLOT2, GGA3, HOXB4, HS6ST3, IL1RN, INMT, KLRF2, MDN1, MST1, NEK9, OR2B6, OR2C3, PES1, PLD5, POLR3C, PPP1R21, PTCHD1, PTGER3, STK4, TAS2R30, TMEM171, TNFAIP6, TP53TG5
Column: biol-2022-0622-sm3.pdf-471-TSPAN10
Caption: Supplementary Table 2

Genes (39): AGBL5, ANGPTL5, ANKRD42, BMP15, C14orf180, CPT1C, DEFB115, DUSP1, DUSP14, EXOC4, FAM9B, FUS, MFSD11, MMP2, MRAP, MRGPRX3, MRPL42, NLRP12, NUDT9, PHGR1, PTGER4, PTPRD, RAB40A, RIT1, RNF123, RRAD, SCLY, SF3A3, SLC28A1, SYT2, TENT4A, TEX13B, TGM3, TM4SF19, TNNI1, TRAPPC13, TUBB8, ZNF823, ZNF883
Column: biol-2022-0622-sm3.pdf-472-ZNF575
Caption: Supplementary Table 2

Genes (35): ACBD5, ADPRM, B3GAT2, B4GALT4, C1orf115, CCDC85B, CRNKL1, DIP2B, EDN3, ERP27, FEZF2, GAPVD1, GPR82, GPX3, GTF2H4, LAP3, MRPS18A, MT1HL1, NARS1, NLRC5, OR2T10, PDAP1, PDE2A, PPP1R10, PRCD, RAB38, RPS4Y1, SGCG, SLC25A22, SNTB2, SULT6B1, TALDO1, TRNP1, WFDC5, ZNF195
Column: biol-2022-0622-sm3.pdf-473-LOC44124
Caption: Supplementary Table 2

Genes (42): ADCK1, ADIPOQ, ARHGAP29, C20orf144, CNOT6, CNPY3, DOK7, EHMT1, EIF3G, ERCC4, FANCG, FARP2, FSD2, IRX6, ITGAL, KCNH1, KDM2A, LPIN2, MBD5, MBTPS1, MORC1, NCMAP, NCOA2, NELFCD, NR1H3, OR2T33, PAIP2B, PIGR, POLK, PPAN, PPP1R16B, PTH2R, PTPN2, RPL4, RTP3, RUBCN, SPHK1, SULT2A1, TAF4B, TMBIM6, TNNI2, ZC3H6
Column: biol-2022-0622-sm3.pdf-474-CEP290
Caption: Supplementary Table 2

Genes (41): ALX3, APOA5, ARHGAP39, BCS1L, BRINP2, CCR8, CD244, CLUL1, CTPS2, CTXN3, CYSRT1, DBNL, ERP29, FBXO3, FRAT1, GNG8, GOLGA6A, HAGH, KLHL32, KRT7, LIN52, MICAL1, NDST1, NDUFAF7, NDUFB4, PEX5L, PGM1, POU3F1, PPFIA2, PPP1R11, PTN, RBM28, RCVRN, SEC24D, SGCE, SNX27, STK36, TARDBP, TNFSF15, TRH, ZNF334
Column: biol-2022-0622-sm3.pdf-475-INHBA-AS1
Caption: Supplementary Table 2

Genes (39): ATP5MC1, B3GLCT, CAPSL, CDYL, CHD7, CHFR, DCLK1, DDX23, DGCR6L, EXT1, GDA, GLMN, GTPBP8, HCN3, IFNA4, KCNJ12, KMO, MACC1, MAFG, MCOLN2, NDOR1, NECTIN4, NFKBIL1, OR2V2, OR56A3, PGC, PROM2, PTF1A, PYGO2, RAPGEF6, RASL12, RPS23, SMIM10, SPAG8, TRAPPC2, TTC34, USP20, ZBED4, ZNF341
Column: biol-2022-0622-sm3.pdf-476-YARS
Caption: Supplementary Table 2

Genes (36): ABCF1, ADGRF3, ART5, ASB9, ATOSB, BCL7B, BPHL, CD79B, CDKN2A, CES2, FAT3, FHL3, FRG1, FUT4, GALR2, GRIA2, ITPR3, KRT36, MACF1, PIGU, PIWIL2, PPP1R13B, PTCH1, PTK7, PTPRO, SETD1B, SPOPL, SRSF4, STX10, SYCP2, TNFRSF25, TSPO, VIM, ZIC3, ZNF775, ZW10
Column: biol-2022-0622-sm3.pdf-477-WDR64
Caption: Supplementary Table 2

Genes (28): ADAM2, B4GALNT2, CAPZA3, COX7B2, CPN2, FGA, FGG, GJD4, H2AP, H4C7, HELT, HOATZ, IL25, MRGPRG, MS4A3, MUC17, NPHS2, NYX, OR8B3, OR8B8, OR9I1, PDHA2, RETNLB, RNASE11, RPS4Y2, SERPINB10, TH, USP17L3
Column: biol-2022-0622-sm3.pdf-478-MIR877
Caption: Supplementary Table 2

Genes (29): AFM, BAGE, CIDEA, CIMIP4, CTAG2, EIF3C, FOXG1, FXYD4, GALP, GUCA2A, HS3ST6, KRT14, KRT5, KRTAP20-4, KRTAP4-4, KRTAP4-8, MAGEA10, MS4A6E, ODAM, OR10G4, OR10W1, PADI3, PLEKHG7, SEMG1, SPINT3, SPZ1, TBC1D21, WFDC10A, XCR1
Column: biol-2022-0622-sm3.pdf-479-CGA
Caption: Supplementary Table 2

Genes (30): AADACL2, ADAD1, ANKUB1, CARTPT, CD1A, CD1C, CD300LD, EDDM3B, ENTHD1, FERD3L, GJA3, H1-8, HBZ, KIR3DL1, KRTAP10-1, LRRC15, LY6G6F, MUC7, OR2W1, OR4F15, OR51L1, OR6Q1, OR8A1, RRM2, TBATA, TBX22, TMEM244, TMPRSS13, TXNDC8, USP17L17
Column: biol-2022-0622-sm3.pdf-480-MMP26
Caption: Supplementary Table 2

Genes (27): ABCB11, ACTRT1, AMBN, ARL14EPL, DLK1, FOXD3, GC, GGTLC2, HOXC5, IAPP, IL3, IZUMO3, KIR2DL1, KRT82, KRTAP7-1, LGALS7B, LIPK, LRIT1, MS4A2, OR6K6, PNLIPRP2, PTH, RDH8, REG4, SPRR2D, TMPRSS2, ZNF280A
Column: biol-2022-0622-sm3.pdf-481-SRY
Caption: Supplementary Table 2

Genes (31): APOB, ARPC5, ATP5F1B, C8B, CALHM3, CCDC138, CCL22, COL25A1, DNAAF8, DRC11, EREG, FLNB, KCNA10, LRP1, MED15, MRPS31, NXT1, OR1I1, PITX3, PNMA5, SEC14L3, SLC30A1, SMARCD3, SPINT4, SPNS3, ST8SIA6, TMEM38A, UGT2B17, ZNF169, ZNF416, ZNF506
Column: biol-2022-0622-sm3.pdf-482-FAM138B
Caption: Supplementary Table 2

Genes (32): ADGB, AQP12B, BPIFA2, CIB3, COX7A2L, CXCL9, DAW1, DES, ELP5, GHSR, GSC, HDAC9, HES3, NANOS3, OR10H5, OR1A1, OR2A25, OR56A4, POTED, PRR12, RNF20, RPL3L, SETDB2, TAS2R16, TCF21, THUMPD3, TNRC6A, TTC17, TUBA3C, VCX, ZNF160, ZNF679
Column: biol-2022-0622-sm3.pdf-483-OR4D5
Caption: Supplementary Table 2

Genes (29): AGR2, ALPP, C12orf42, C14orf39, C1QTNF9B, C8orf74, CD70, CLDN8, COL6A5, CST11, DMWD, GATA5, GLOD5, HBM, IFNA14, IL7R, KRT16, MED30, MEP1A, MIA2, MRPL10, MYO18A, NLRP8, NT5E, PHOX2A, SI, SLC25A3, SOST, TMEM82
Column: biol-2022-0622-sm3.pdf-484-CRYBA2
Caption: Supplementary Table 2

Genes (35): ACER1, AGR3, ARHGAP40, BIN2, CALHM4, CRTC1, FAM170B, FGB, HELB, IVL, KIF26A, LUC7L2, LYZL4, OCSTAMP, OR1D4, OR2T4, OTUD6A, PBK, PIWIL1, PRG2, PRM3, PRRX2, PSMB11, RPRML, SCN4B, SLC6A3, SMARCD1, SMIM21, SRMS, SSX5, STK35, STX11, STX5, TBC1D8, ZNF577
Column: biol-2022-0622-sm3.pdf-485-KIFC2
Caption: Supplementary Table 2

Genes (36): ALPI, ANKRD39, APOC3, ARGFX, C1orf174, CALM2, CDK4, DEAF1, EPHA6, FBXL15, GALNTL5, GFI1B, GSTT4, HSPA1A, HTR3A, IFNAR2, KLF17, KRTAP1-3, LY6G6C, MATN4, NRAS, NXT2, PALM, PFAS, PYHIN1, RAB1B, RIPK4, RYR2, SEMA4A, SRM, TIMD4, TMED2, ZNF205, ZNF608, ZNF622, ZZEF1
Column: biol-2022-0622-sm3.pdf-486-OR56A5
Caption: Supplementary Table 2

Genes (29): ALPG, CD5L, CLEC1B, CLEC4C, DAOA, DEFA4, DLX2, DLX3, F13B, HAND1, HOXA2, KLK13, KRT6C, KRTAP29-1, KRTAP3-1, KRTAP3-2, LGALS14, NTF4, ODF1, OR4D2, OR5B3, P2RX3, PAGE3, PLA2G2D, PNLIP, SERPINB7, TAAR9, VSTM1, ZIM3
Column: biol-2022-0622-sm3.pdf-487-HOXB-AS3
Caption: Supplementary Table 2

Genes (25): AKR1B10, ANKRD66, CABP2, CLRN2, DPRX, DYDC2, FBP2, HOXD8, LALBA, LCE6A, MAGEA11, NOX3, OR14C36, OR52L1, OR5B17, POU2AF2, SEMG2, SLC6A14, SLC6A19, SPAG11B, TERB2, TMEM270, WFDC9, ZBED2, ZP4
Column: biol-2022-0622-sm3.pdf-488-MIR551B
Caption: Supplementary Table 2

Genes (28): ANKRD33, ARL14, ASCL4, CFAP95, CHIA, CLPSL1, DHRS7C, EIF3CL, ELANE, FAM25A, FEV, GPR50, HOXD11, HOXD13, KRTAP13-2, MAGEC1, MC5R, MRGPRX4, MYMK, NLRP10, NLRP5, OR6B1, POTEH, SCGB2A1, TEX35, TEX36, UGT3A1, ZPLD1
Column: biol-2022-0622-sm3.pdf-489-GABRP
Caption: Supplementary Table 2

Genes (30): ADH1C, ADTRP, AKR1C4, ATOH1, CRISP3, CRYGA, CRYGD, DPPA2, DSG4, FAM216B, FOXB2, GIMD1, GPR15LG, HOXB8, LIM2, MSGN1, OR10J1, OR12D3, OR5V1, PRL, RIMBP3C, RNF5, SHCBP1L, SIGLEC6, SLCO6A1, SPACA1, SPP2, TDO2, TRIM77, UCN3
Column: biol-2022-0622-sm3.pdf-490-MIR4540
Caption: Supplementary Table 2

Genes (28): APCS, CDH9, CFAP107, CFC1B, CIMIP1, DCANP1, DMBX1, FAM170A, FGF4, HABP2, IL2, KRTAP26-1, KRTDAP, OR1A2, OR8D4, PDE6H, SCN10A, SLAMF9, SLC22A24, SPDYE4, TBX4, TMPRSS13, TRIM10, TRIM15, UGT1A6, UGT1A7, VCX2, ZAN
Column: biol-2022-0622-sm3.pdf-491-C7orf66
Caption: Supplementary Table 2

Genes (28): ADGRF1, ATP6V1G3, BMP10, C22orf42, CCDC42, CCKAR, CCL16, CEACAM5, CYLC1, F9, GDF3, HOXC11, IQCF6, MYL10, OR10C1, OR2T1, OR2T6, OR52K2, PGLYRP3, PRG3, PRR27, SLC25A51, SLC2A7, SPRR2F, SPRR2G, SSMEM1, TBC1D3G, TMEM114
Column: biol-2022-0622-sm3.pdf-492-FOXI2
Caption: Supplementary Table 2

Genes (35): ADIPOR1, ALG10B, BRI3, CD34, CMTM7, ESRRA, EVA1A, FBXO6, FCHSD2, GNB3, H3C11, HAPLN4, HOXC13, IER5, KCNA6, MAMSTR, MCHR2, MYH1, MYH2, NDUFAF5, OR10H3, PNLIPRP1, PNLIPRP3, POP5, PTCHD3, ROBO4, SERPINA4, SLC25A43, SMARCE1, SP9, TMED10, TRAM1, UBC, UFD1, VPS13D
Column: biol-2022-0622-sm3.pdf-493-HOXC10
Caption: Supplementary Table 2

Genes (32): AMER2, AMOTL2, ANKRD20A1, ARHGAP36, ARL8A, ARMCX1, BNC2, COG7, COQ10A, CPXM2, CSMD3, EARS2, GLYATL3, HCAR3, HSD3B1, IFT52, KLK14, MRPL44, MUC13, NKAP, ORM1, PANX3, PILRB, PODN, PSMA8, RFX2, RTKN2, SLC39A5, SLITRK2, SRGAP1, TGIF1, ZNF213
Column: biol-2022-0622-sm3.pdf-494-FCRL1
Caption: Supplementary Table 2

Genes (34): ASPSCR1, ASS1, ATP8A1, CA6, CACNG6, CCDC120, CDRT15, CEP85, CFAP57, CMA1, COG3, CRYBB2, ETV3L, FAM47A, FAM78A, GTSF1L, HOXA5, IL27, MS4A15, MT1B, OOEP, OR5AU1, PBX2, PDZK1IP1, PKM, POLR3G, RECQL5, SERPINB2, SESTD1, SHD, ZFAND3, ZNF292, ZNF479, ZNRF1
Column: biol-2022-0622-sm3.pdf-495-PROSER2-
Caption: Supplementary Table 2

Genes (34): AKR1B15, C2orf76, CDRT15L2, CLDN10, CWH43, CYP2B6, DDIT4L, ELOVL3, FABP12, G6PC3, GARIN4, GNGT1, HFM1, HHLA1, HOXC6, KCNQ5, KRT80, LECT2, MSMB, NCR2, NPBWR1, OR10Q1, OR2J3, OR52N5, P2RY10, PRM1, STRA8, TAT, TMPRSS13, TPD52L3, TRIM43B, UCK1, USP17L10, VPREB1
Column: biol-2022-0622-sm3.pdf-496-ADAM29
Caption: Supplementary Table 2

Genes (32): ACTBL2, AMPD1, ANKRD35, ASCL2, CAPZB, CCDC63, CCL26, CLEC6A, GJA8, IMPA1, ITPKA, KLK9, KRTAP21-1, LEAP2, LYZL6, MELK, MYRIP, OR4D1, PIPOX, PLAAT2, PLXND1, RPL10L, SERPINB11, SLC7A3, SPANXN3, SPO11, SYCN, TMPRSS15, TPRG1, TUBG2, VTCN1, WFDC8
Column: biol-2022-0622-sm3.pdf-497-LOC10050
Caption: Supplementary Table 2

Genes (30): CCR2, CDCA5, CSPP1, DCAF4L2, DIP2A, DPPA3, FAM3B, FOXA2, GPR119, GPR33, GZMB, HOXA4, HSD3B2, IFNL3, IYD, KRT77, OR10G2, OR52N4, POTEA, PRPS1L1, RASSF6, RBPJL, SERPINB4, SIGLEC12, SLC25A48, TMEM54, TSPAN16, UNC5B, UTP20, VN1R4
Column: biol-2022-0622-sm3.pdf-498-SNCB
Caption: Supplementary Table 2

Genes (36): ADA, ADAM30, AHSG, AKR1D1, APOA4, APOBEC3A, APOH, CALML3, CAMP, CD3D, CYP2A13, CYP4F22, DGKD, DIO3, DMRT1, EVX2, IFIT2, IFNG, ILF3, JAKMIP2, KLRG2, MUC21, MYH8, NLRP11, OR10S1, OR14I1, PABIR1, PCDHA6, PRSS41, RNASE8, SLC15A5, SLC22A9, SP7, SULT1E1, WIPI2, ZNF724
Column: biol-2022-0622-sm3.pdf-499-MAS1
Caption: Supplementary Table 2

Genes (33): ADSS2, ATP5MC3, CLRN1, CNNM2, CST9L, DDT, FABP4, FAM50A, FCAMR, GRAP, GZMK, HIGD2B, HOXB7, IFNA5, IRF8, ISG15, JRK, LILRA3, LIPG, MKLN1, MUC15, NKX2-1, NRTN, OBP2A, RETN, TAS1R2, TCN2, TM7SF3, TMC7, TPSB2, ZNF350, ZNF454, ZNF518A
Column: biol-2022-0622-sm3.pdf-500-LINC00661
Caption: Supplementary Table 2

Genes (13): C2CD4B, CCDC50, CEMP1, CITED2, CPNE3, ELOVL7, HMGXB3, OR2M4, POSTN, SCOC, SLC12A7, TMEM174, WHR1
Column: biol-2022-0622-sm3.pdf-501-CPA4
Caption: Supplementary Table 2

Genes (41): AGL, AKAP19, ANKRD10, ASH2L, ASTE1, BPI, BUB3, C1QTNF8, CD300LB, CHMP4A, CLCA2, CRIM1, CRNN, DIMT1, GABRB1, GOLGA8T, GP2, GPR135, KLHL4, LHX2, NAAA, OR2A7, OR2L13, OVOL1, PCNX1, PRKACB, PSTPIP2, RBSN, RNF151, RNF168, RNF207, RPL7, SLC22A12, SLC25A24, SLC5A7, SLC68A1, SMYD1, SV2C, UBE2A, ZNF560, ZNF579
Column: biol-2022-0622-sm3.pdf-502-PCSK1N
Caption: Supplementary Table 2

Genes (37): AARSD1, ADIG, BANF2, CXCL1, GLYATL1, GON7, HOMEZ, INSM2, LCE1B, LRRC3B, MACROD2, MAP10, MCHR1, MFSD2B, MIPEP, NFE2L1, NKG7, NMU, NPY2R, NT5M, OR2A14, OR56B1, PDYN, PI4K2B, PLA2G2E, PRDM2, RBM22, SDCBP, SIMC1, SLC22A23, TBXA2R, TICAM2, TIPARP, TMEM267, TRIM71, XCL1, ZNF830
Column: biol-2022-0622-sm3.pdf-503-SH2D4B
Caption: Supplementary Table 2

Paper: PMC10290283 (part 6 of 7)
